Paper: PMC13090377
Gene lists read by software from the paper's tables and supplementary files (Rummagene). Names were converted to human gene symbols, whatever the organism studied; row order is not kept.

Column: 41467_2026_71595_MOESM3_ESM.xlsx-Supplementary_Data_9-Unnamed_2
Genes (10): OR1C1, OR1N2, OR1L8, OR1A1, OR1Q1, OR1S1, OR1L6, OR1I1, OR1E1, OR1D2

Column: 41467_2026_71595_MOESM3_ESM.xlsx-Supplementary_Data_9-Unnamed_3
Genes (36): OR2J1, OR2A14, OR2AP1, OR2T6, OR2F1, OR2H1, OR2B11, OR2T1, OR2T33, OR2AG1, OR2M4, OR2A42, OR2V2, OR2A12, OR2T2, OR2L2, OR2T35, OR2V1, OR2J3, OR2A5, OR2B6, OR2M3, OR2T11, OR2AJ1, OR2I1, OR2M2, OR2A25, OR2AG2, OR2L3, OR2G6, OR2T12, OR2A1, OR2L13, OR2L5, OR2AT4, OR2F2

Column: 41467_2026_71595_MOESM3_ESM.xlsx-Supplementary_Data_9-Unnamed_5
Genes (16): OR4N5, OR4D1, OR4D9, OR4F5, OR4M1, OR4K14, OR4K1, OR4F15, OR4K13, OR4E1, OR4E2, OR4F17, OR4D10, OR4N2, OR4K17, OR4K2

Column: 41467_2026_71595_MOESM3_ESM.xlsx-Supplementary_Data_9-Unnamed_6
Genes (21): OR5H15, OR5K1, OR5M1, OR5AC2, OR5AN1, OR5W2, OR5P2, OR5A2, OR5H6, OR5H14, OR5D3, OR5P3, OR5T1, OR5M3, OR5BS1, OR5K3, OR5V1, OR5M10, OR5AU1, OR5H1, OR5A1

Column: 41467_2026_71595_MOESM3_ESM.xlsx-Supplementary_Data_9-Unnamed_7
Genes (12): OR6K2, OR6B3, OR6F1, OR6C76, OR6Y1, OR6K3, OR6A2, OR6J1, OR6C2, OR6C4, OR6N2, OR6N1

Column: 41467_2026_71595_MOESM3_ESM.xlsx-Supplementary_Data_9-Unnamed_8
Genes (6): OR7D4, OR7D2, OR7G2, OR7E24, OR7C1, OR7A10

Column: 41467_2026_71595_MOESM3_ESM.xlsx-Supplementary_Data_9-Unnamed_9
Genes (10): OR8B12, OR8H1, OR8J3, OR8J1, OR8G5, OR8B8, OR8S1, OR8A1, OR8D4, OR8B2

Column: 41467_2026_71595_MOESM3_ESM.xlsx-Supplementary_Data_9-Unnamed_10
Genes (6): OR9Q1, OR9I1, OR9G1, OR9A2, OR9G4, OR9K2

Column: 41467_2026_71595_MOESM3_ESM.xlsx-Supplementary_Data_9-Unnamed_11
Genes (16): OR10G3, OR10H1, OR10A2, OR10A6, OR10H4, OR10C1, OR10Z1, OR10R2, OR10K1, OR10AG1, OR10H5, OR10K2, OR10G8, OR10G4, OR10G7, OR10H3

Column: 41467_2026_71595_MOESM3_ESM.xlsx-Supplementary_Data_9-Unnamed_16
Genes (10): OR51V1, OR51I2, OR51E2, OR51M1, OR51D1, OR51A4, OR51B5, OR51L1, OR51E1, OR51I1

Column: 41467_2026_71595_MOESM3_ESM.xlsx-Supplementary_Data_9-Unnamed_17
Genes (9): OR52A5, OR52I2, OR52N1, OR52H1, OR52K1, OR52N2, OR52E8, OR52B6, OR52E5

Column: 41467_2026_71595_MOESM11_ESM.xlsx-Figure_6-Unnamed_1
Genes (171): VN1R2, OR5A2, OR6N2, OR52B6, OR10H3, OR56A1, OR4D9, OR7E24, OR5T1, OR2T2, OR2H1, OR13C3, OR51I1, OR51A4, OR1D2, OR2A42, OR4N5, OR52E5, OR10G7, OR52H1, OR2L5, OR4F15, OR5K3, OR52N1, OR1Q1, OR1E1, OR6N1, OR4D10, OR6C2, OR5W2, OR2T1, OR2V1, OR14I1, OR2A5, OR14J1, OR5BS1, OR9I1, OR1C1, OR56A3, OR56B4, OR12D3, OR2V2, OR5V1, OR9Q1, OR2T11, OR6F1, OR51V1, VCL, OR8B8, OR1I1, OR8B12, OR52K1, OR5P3, OR5M3, OR9G1, OR7G2, OR6K3, OR51L1, OR7D4, OR2B6, OR2AP1, OR10A2, OR52A5, OR10AG1, OR2AG1, OR2A1, OR1L8, VN1R1, OR6K2, OR8H1, OR8A1, OR2M3, OR51I2, OR11H4, OR4N2, OR10G8, OR6B3, OR8J3, OR52E8, OR2B11, OR51E2, OR6Y1, OR5AU1, OR2A12, OR8B2, OR4K1, OR2I1, OR5H15, OR4K13, OR1L6, OR2AG2, OR4D1, OR2AT4, OR8J1, OR5K1, OR2L3, OR8D4, OR2F1, OR10H4, OR5H14, OR3A3, OR5A1, OR4K14, OR7D2, OR14A16, OR10H1, OR2T33, OR52I2, OR10R2, OR11G2, OR52N2, OR5M1, OR2A25, OR13A1, OR8G5, OR4K2, OR10G4, OR2AJ1, OR6J1, OR5D3, OR51E1, OR8S1, OR5M10, OR2J3, OR13G1, OR2T6, OR4E2, OR2F2, OR5P2, OR10G3, OR2M2, OR1S1, OR4F17, OR11A1, OR1A1, OR9K2, OR5AN1, OR9A2, OR5H6, OR10H5, OR10C1, OR2T35, OR10K1, OR4K17, OR10Z1, OR2M4, OR4F5, OR51B5, OR10K2, OR13C4, OR5H1, OR6A2, OR51M1, OR4M1, OR3A2, OR14C36, OR2A14, OR2T12, OR2G6, OR2L2, OR2L13, OR7C1, OR10A6, OR6C4, OR4E1, OR6C76, OR5AC2, OR1N2, OR9G4, OR2J1, OR51D1

Column: 41467_2026_71595_MOESM12_ESM.xlsx-Figure_7-Unnamed_1
Genes (65): OR1C1, OR52H1, OR56A1, OR8G5, ERMAP, SLC12A3, OR2M3, OR10H1, OR9G4, OR2H2, OR7C1, OR11G2, OR2A42, OR8B8, OR2A14, OR6A2, OR51M1, OR9K2, OR8D4, OR7D4, OR51L1, OR2L2, OR5AN1, OR1L6, OR2AT4, OR2A12, OR8G1, OR4E1, OR6J1, MGAM, OR6Y1, SLC2A1, OR2B11, OR1L8, OR2A5, NOS1, OR1I1, OR10Z1, QPCT, OR8A1, MCC, OR10A2, OR9Q1, OR8D1, OR2L3, OR52E5, OR2M4, OR13A1, OR13G1, OR2C3, OR5V1, OR4K2, OR2AG1, OR2AG2, OR3A2, VCL, OR10G3, OR3A3, OR6F1, OR7D2, OR2F1, OR2L5, OR52A5, OR10A6, OR51I2
